Paper: PMC8294813
Gene lists read by software from the paper's tables and supplementary files (Rummagene). Names were converted to human gene symbols, whatever the organism studied; row order is not kept.

Column: Table_4.XLSX-Sheet3-Gene; Table_4.XLSX-Sheet3-Gene_1
Caption: Click here for additional data file
Genes (7): ALOX15, GPX2, SLC2A1, GDF15, RRM2, DDIT4, ALOX12B

Column: fcell-09-684259.nxml--Official_symbol
Caption: (p-value < 0.05), and the prognostic information of these 45 genes was shown in **Table 2**  Univariate Cox analysis of ferroptosis-related genes in TCGA cohortSLC7A11GCLCSLC3A2CISD1FANCD2HELLSVDAC2CISD2ISCUACSL3ARNTLATP5MC3DUOX1PGDFLT3NRASKRASGLS2ALOX12BALOX15ALOX15BALOXE3PHKG2DPP4PEBP1CDO1PANX1UBCTXNRD1SRXN1GPX2DDIT4TSC22D3SLC7A5HERPUD1GDF15CEBPGEIF2S1RELAIL33SLC2A1RRM2HNF4AYWHAEAURKA
Genes (45): CISD1, DPP4, ACSL3, NRAS, EIF2S1, GDF15, RELA, CDO1, TSC22D3, YWHAE, PGD, BMAL1, HELLS, KRAS, GPX2, RRM2, CEBPG, HNF4A, ALOX15, UBC, ALOX15B, PEBP1, SRXN1, FANCD2, DDIT4, CISD2, SLC7A11, AURKA, HERPUD1, GLS2, IL33, ALOX12B, PANX1, SLC2A1, ALOXE3, TXNRD1, SLC3A2, DUOX1, PHKG2, SLC7A5, GCLC, ISCU, VDAC2, FLT3, ATP5MC3

Column: Table_1.XLSX-driver-Symbol
Caption: the subsequent analysis. The detailed information and classification of ferroptosis-related genes were attached in **Supplementary Table 1**  Click here for additional data file
Genes (104): SOCS1, WIPI2, ATG5, EMC2, ZEB1, NOX3, ALOX12B, ATG4D, ULK2, PHKG2, ABCC1, HRAS, KRAS, IREB2, ATG3, NOX5, BECN1, TFRC, ALOX12, GABARAPL1, ACO1, BAP1, HMOX1, PANX1, G6PD, MAP1LC3A, DUOX2, MYB, GLS2, PRKAA2, PIK3CA, MAPK8, RPL8, ANO6, BACH1, NRAS, MAPK3, YY1AP1, MTDH, ATF3, CDKN2A, FBXW7, CYBB, KEAP1, IDH1, PRKAA1, SAT1, TNFAIP3, CARS1, CHAC1, SLC38A1, WIPI1, EPAS1, ELAVL1, ATG16L1, TFR2, NOX4, IFNG, HILPDA, DNAJB6, GABARAPL2, ULK1, MIOX, TF, HMGB1, BID, ACSL4, SIRT1, ACSF2, DPP4, NOX1, DUOX1, TLR4, SNX4, EGFR, ALOX5, FLT3, ATG13, VDAC2, ACVR1B, ALOX15, CDO1, CS, ALOXE3, GOT1, NCOA4, EGLN2, SLC1A5, LONP1, TP53, ATP5MC3, MAPK1, PEBP1, HIF1A, ALOX15B, SCP2, LPIN1, MAPK9, LPCAT3, ATM, PGD, MAPK14, TGFBR1, ATG7

Column: Table_1.XLSX-driver-HGNC_ID
Caption: the subsequent analysis. The detailed information and classification of ferroptosis-related genes were attached in **Supplementary Table 1**  Click here for additional data file
Genes (105): ATG4D, MAPK1, CDO1, EPAS1, TFR2, NOX4, PEBP1, ACO1, ALOX15B, ANO6, GABARAPL1, ATG16L1, RPL8, CARS1, ULK1, YY1AP1, ZEB1, NOX3, LPIN1, TNFAIP3, CS, MYB, IFNG, NRAS, PHKG2, IREB2, ATG13, SIRT1, ULK2, PIK3CA, ATF3, WIPI2, VDAC2, BECN1, ACVR1B, DPP4, MAPK9, BID, BACH1, MAPK3, HMOX1, PRKAA1, LPCAT3, MIOX, GOT1, FBXW7, ELAVL1, SCP2, ALOX5, EGLN2, EMC2, TAFAZZIN, KEAP1, G6PD, MAPK14, ATG5, DNAJB6, ALOX12, HRAS, HILPDA, SLC1A5, TLR4, ACSL4, MAP1LC3A, EGFR, PGD, WIPI1, IDH1, KRAS, FLT3, SNX4, TFRC, ATM, TP53, BAP1, MAPK8, HIF1A, PANX1, ALOX15, NOX5, NOX1, SLC38A1, GABARAPL2, ATG7, SAT1, CYBB, CDKN2A, ABCC1, SOCS1, ATP5MC3, DUOX2, LONP1, GLS2, HMGB1, TF, NCOA4, MTDH, PRKAA2, ALOXE3, TGFBR1, CHAC1, DUOX1, ALOX12B, ACSF2, ATG3

Column: Table_1.XLSX-suppressor-Symbol; Table_1.XLSX-suppressor-HGNC_ID
Caption: the subsequent analysis. The detailed information and classification of ferroptosis-related genes were attached in **Supplementary Table 1**  Click here for additional data file
Genes (61): FANCD2, LAMP2, ATF4, CISD1, BRD4, RB1, GPX4, SLC3A2, FADS2, JUN, SQSTM1, VDAC2, SLC40A1, SLC7A11, PROM2, CA9, SRC, AKR1C2, FTMT, OTUB1, HSPA5, AIFM2, CAV1, PRDX6, MUC1, NF2, GCLC, FH, FTH1, ZFP36, TP63, MT1G, AKR1C3, ISCU, CHMP5, TP53, HSF1, GCH1, NFS1, ENPP2, MTOR, SESN2, CD44, CDKN1A, BMAL1, TMBIM4, CBS, NQO1, HIF1A, ACSL3, PLIN2, STAT3, HMOX1, HELLS, NFE2L2, PML, CHMP6, CISD2, AKR1C1, HSPB1, SCD

Column: Table_1.XLSX-marker-Symbol
Caption: the subsequent analysis. The detailed information and classification of ferroptosis-related genes were attached in **Supplementary Table 1**  Click here for additional data file
Genes (104): NNMT, RRM2, IL6, AGPAT3, NOS2, SLC2A14, SLC2A1, VLDLR, ALOX12, GABPB1, RELA, HAMP, KLHL24, HAVCR1, HMGB1, ZNF419, RIPK1, ANGPTL7, TF, MAPK14, SLC7A11, SESN2, TXNIP, SLC7A5, PSAT1, GPX2, TSC22D3, JDP2, FTH1, ATF4, OXSR1, PCK2, PRDX1, ARRDC3, STEAP3, ATP5MC3, HNF4A, IREB2, DRD5, NGB, HERPUD1, HIC1, BNIP3, TXNRD1, CXCL2, CBS, SLC2A12, NCF2, ATP6V1G2, HMOX1, DDIT3, DDIT4, SP1, NFE2L2, XBP1, HBA1, ZFP69B, ASNS, MAP3K5, DUSP1, IL33, ALOX5, YWHAE, LURAP1L, MAFG, HSPB1, SLC1A4, CAPG, STMN1, CEBPG, SRXN1, RGS4, RPL8, ATF3, SLC40A1, SLC2A6, GPX4, TFRC, ALB, AURKA, SELENOS, SETD1B, SLC3A2, PLIN4, FTL, HSD17B11, EIF2S1, DRD4, MT3, UBC, TRIB3, PTGS2, ALOX15, TUBE1, VEGFA, GPT2, CHAC1, EIF2AK4, ACSF2, ELAVL1, TFAP2C, GDF15, SLC2A3, SLC2A8

Column: Table_1.XLSX-marker-HGNC_ID
Caption: the subsequent analysis. The detailed information and classification of ferroptosis-related genes were attached in **Supplementary Table 1**  Click here for additional data file
Genes (103): AURKA, SRXN1, CEBPG, ATP6V1G2, CXCL2, ALB, RIPK1, ATF4, CHAC1, SETD1B, CAPG, HSPB1, PCK2, HERPUD1, VLDLR, RRM2, HMGB1, HAMP, GPT2, CBS, SLC2A8, YWHAE, TRIB3, NFE2L2, NGB, SLC2A1, GDF15, MAP3K5, TFAP2C, ZNF419, JDP2, TFRC, HBA1, DUSP1, PLIN4, RPL8, FTH1, TXNIP, HIC1, ATP5MC3, ZFP69B, NOS2, TXNRD1, MT3, SLC40A1, ASNS, MAPK14, STMN1, EIF2AK4, SLC2A14, EIF2S1, VEGFA, PRDX1, GPX2, ELAVL1, MAFG, SLC2A12, UBC, SLC7A11, STEAP3, TF, IL33, DDIT3, ATF3, GPX4, ALOX12, SLC2A3, SP1, SLC7A5, ALOX15, AGPAT3, ARRDC3, SLC1A4, IL6, HMOX1, ANGPTL7, NCF2, TUBE1, LURAP1L, SELENOS, PTGS2, HSD17B11, DDIT4, TSC22D3, GABPB1, DRD4, FTL, DRD5, ACSF2, SLC3A2, ALOX5, HNF4A, BNIP3, RELA, OXSR1, NNMT, SLC2A6, XBP1, SESN2, IREB2, PSAT1, RGS4, KLHL24
